Paper: PMC13537959
Source: Rummagene, which extracts columns of genes from supplementary tables. Genes are given as human symbols even where the study used another organism, and not in the table's order.

Column: v1.xml-TABLE_1-Unnamed_1
Genes (12): BCAP29, BCLAF1, GEMIN6, JARID2, KCNS3, KLC2, MTF1, PAX6, PCDH19, SSBP2, STX2, UBE2R2

Column: Data_Sheet_1.csv--geneID
Genes (266): AAK1, ABCC1, ADCK5, ADCY9, AKR1C4, AKR1E2, ALX4, ANK3, ANKRD42, ANP32A, APOE, ARFGEF1, ARHGAP23, ARID5A, ARX, AUNIP, AURKB, AVP, B4GALNT1, BCAP29, BCLAF1, BRAT1, C11orf58, CACNA2D4, CACNG8, CALCB, CAMSAP1, CARS2, CCNE2, CDC42BPB, CDC42EP2, CDYL, CERS6, CGNL1, CILP2, CNTN2, COL26A1, COL4A2, COMMD9, COX19, CRADD, CREB3L2, CRYBG2, CSRP2, CSRP3, CTTNBP2, CYLD, DAGLB, DCAF1, DENND6B, DIP2C, DLEU7, DLGAP2, DNAAF3, DNAH1, DNAH17, DNAH2, DOK6, DOT1L, DPH1, DPP4, DUSP11, EBF2, EBF3, EEF2K, ENPP6, EPHB4, ESPN, ESS2, ESX1, F11R, FABP5, FADS2, FAF1, FAH, FAM135B, FAM168B, FAM20C, FAM53B, FANCE, FARP1, FASN, FBXO46, FHL2, FHL3, FHOD3, FLVCR2, GAK, GALNTL6, GEMIN6, GLIS1, GNA12, GNB2, GPI, GRB10, GRID2IP, GRK5, GRPEL1, GRPR, H3-4, HACD3, HECTD4, HOXD8, HS3ST3B1, HSF1, IFNA5, IFT140, IGBP1, IGFLR1, IGSF1, IL17RA, INPP5A, IQSEC1, ITGA8, ITGAD, JARID2, KCNA2, KCNN1, KCNS3, KDM4B, KIF5C, KL, KLC2, KLHL32, LAMC3, LCP1, LDLR, LINGO2, LIPE, LPCAT1, LRFN2, LRP1, LRPPRC, LUZP1, LZIC, MACC1, MAGI2, MALRD1, MAU2, MEGF11, MIA3, MICAL3, MMEL1, MMGT1, MMP16, MPC1, MTCL2, MTF1, MUC5B, MYOM3, N4BP1, NEURL1, NKAIN2, NRBP2, NSRP1, OCA2, OPCML, OR10G3, OR4D2, PAX6, PCDH19, PDCD6, PDE7B, PDHA2, PDZK1, PIN1, PKN2, PLA2G15, PLA2G2D, PLOD3, POLE, PP2D1, PPP1R1C, PRELID3A, PRELID3B, PREX1, PRSS36, PSMA6, PTPRE, RAB3B, RAI1, RALBP1, RANBP17, RASA3, RBMS1, RCN3, RHOT2, RIMS2, RIPK3, RNASEH2A, RNF220, RPL27A, RRP15, RTN4RL1, SCAMP4, SEC14L2, SERGEF, SFSWAP, SGCG, SIK2, SIPA1L3, SKI, SLC16A8, SLC22A6, SLC29A4, SLC3A1, SLC43A2, SLC4A7, SLC5A2, SLC6A7, SMARCA5, SMG5, SNW1, SNX11, SPATA21, SPIRE2, SPMIP7, SPOPL, SPRR4, SSBP2, STK32C, STX2, SYCE1L, TBCD, TBXT, TCIRG1, TENM2, TENM4, THOP1, TLE2, TMEM222, TMEM63B, TMPRSS9, TNXB, TRAM1, TRAPPC12, TRIM2, TRIM44, TRIM56, TRIML2, TSNARE1, TSPAN33, TUBG1, TXNIP, UBE2D4, UBE2G1, UBE2R2, USP40, USP7, UTP11, VAT1, VPS39, VWF, WDR35, ZC3H3, ZCWPW1, ZIC1, ZNF311, ZNF524, ZNF526, ZNF598, ZNF671, ZNF782, ZNF790, ZNF816, ZSCAN32

Column: Data_Sheet_2.csv--geneID
Genes (30): BCAP29, BCLAF1, CDYL, COL26A1, CRADD, DAGLB, DUSP11, FADS2, FAM135B, FAM168B, GEMIN6, JARID2, KCNS3, KLC2, MALRD1, MMEL1, MTF1, PAX6, PCDH19, PDE7B, PDHA2, PTPRE, RBMS1, SFSWAP, SSBP2, STX2, TRAM1, UBE2R2, UTP11, ZNF311

Column: Data_Sheet_7.csv--gene_name
Genes (45): ABCC1, ACOX3, AKAP3, ARHGAP32, ARHGAP42, ARID5A, AUTS2, BRAT1, CA5A, CARD11, CKAP5, CRABP1, ENOX1, EXOC6B, FAM177B, GATAD2A, GPATCH1, IFNA5, KHDRBS2, LRP5, MRPL11, NCR3LG1, NR2F2, PIGS, POLA2, QTGAL, RGMA, SHISA3, SLX4, SMARCA4, SQSTM1, ST7, STX2, SV2B, TPCN2, TRIM56, TRPM5, TSC2, TYSND1, UBE2R2, VPS39, VPS50, WWP2, ZNF451, ZNF629

Column: Data_Sheet_10.csv--overlapping_genes
Genes (70): ADCK5, CDYL, CENPH, CGNL1, CHD5, CNOT1, CRYBG2, DCLK2, DIP2C, DLC1, DLGAP2, DPP4, DPP6, ESRRB, FAAP100, FARP1, FLT4, GEMIN6, GPRC5A, GSE1, H3-4, HDGFL1, KCNQ1, KCNS3, KIAA1958, KLHL22, LRFN2, LRP1, LUC7L, LUZP1, MALRD1, MAP7, MMEL1, MSRA, NOTCH3, NTRK1, OLFM2, PCYT1B, PCYT2, PDE6B, PLA2G6, PRKAR1B, PTPRE, PTPRS, RBMS1, SCAMP4, SCIN, SCRIB, SERGEF, SFSWAP, SIM2, SIX1, SLC22A6, SLC25A19, SLC2A4, SPRYD7, SSBP2, STX2, TBCD, TBXT, TMEM63B, TRAM1, TRAPPC2L, TRPM5, TSPAN33, TULP4, USF2, ZIC4, ZNF391, ZNF598

Column: Data_Sheet_10.csv--Gene_verified
Genes (81): ADCK5, AGAP2, CDYL, CENPH, CGNL1, CHD5, CNOT1, CRYBG2, CSGALNACT2, CYB5R5, DCLK2, DIP2C, DLC1, DLGAP2, DPP4, DPP6, EPHB4, FAAP100, FADS2, FARP1, FHL3, FLT4, GEMIN6, GPRC5A, GSE1, H3-4, HDGFL1, HOXD8, KCNJ4, KCNQ1, KCNS3, KIAA1958, KLC2, KLHL22, LRFN2, LRP1, LUC7L, LUZP1, MALRD1, MAP7, MMEL1, MSRA, MTF1, NBPF8, NOP2, NOTCH3, NTRK1, OLFM2, PCYT1B, PCYT2, PDE6B, PIK3R5, PLA2G6, PRKAR1B, PTPRE, PTPRS, RBMS1, RFX4, RIMS2, SCAMP4, SCIN, SCRIB, SERGEF, SFSWAP, SIM2, SLC22A6, SLC25A19, SLC2A4, SSBP2, STX2, TBCD, TBXT, TMEM63B, TRPM5, TSPAN33, TULP4, UBE2R2, USF2, ZIC4, ZNF391, ZNF598

Column: Data_Sheet_11.csv--overlapping_genes
Genes (83): ABCA2, ACACB, ACTG2, ADCK5, AK5, APOE, ARHGAP42, ARID5A, ASCC2, ATP13A1, BLNK, CA5A, CARD11, CBFA2T3, CELSR1, CHD5, CHD7, CNOT1, COPS4, CRYBG2, DIP2C, DLGAP2, DNALI1, DSCAML1, EHF, FAM47B, FBRSL1, FLT4, G6PC1, GATAD2A, GLI3, HDAC4, HTT, INPP5A, ITGB6, KCNJ12, KDM1B, KIAA1958, KRT15, LMTK2, LTAP1, MAP7, MBP, MGAT3, MPP7, MRPL11, MYC, NCR3LG1, NFATC1, NLRP1, OLFM2, OSBP, OSR2, OSTN, PARM1, PHRF1, PMPCA, PPFIBP1, PRKAR1B, QTGAL, RAPGEF2, RASA3, RPS19BP1, SAMM50, SHISA3, SLBP, SLC12A9, ST7, SULF2, SV2B, TBK1, THBS1, TPCN2, TRPM5, TSC2, TTI2, TUBGCP2, UBR4, UMODL1, VPS50, WWP2, ZNF524, ZNF629

Column: Data_Sheet_11.csv--Gene_verified
Genes (91): ABCA2, ACACB, ACTG2, ADCK5, AK5, APOE, ARHGAP42, ARID5A, ASCC2, ATP13A1, BLNK, CA5A, CARD11, CBFA2T3, CELSR1, CHD5, CHD7, CNOT1, COPS4, CRYBG2, DIP2C, DLGAP2, DNALI1, DSCAML1, EHF, EPHB4, FAM177B, FAM47B, FBRSL1, FLT4, G6PC1, GATAD2A, GLI3, HDAC4, HTT, INPP5A, KIAA1958, LIN28A, LMTK2, LYZL6, MAP7, MBP, MGAT3, MPP7, MRPL11, MYC, NFATC1, NLRP1, NOP2, NUDT14, OLFM2, OSBP, OSR2, OSTN, PARM1, PHRF1, PIGS, PMM2, PMPCA, PPFIBP1, PRKAR1B, QTGAL, RAB30, RASA3, RIMS2, RPS19BP1, SAMM50, SH2B3, SHISA3, SLBP, ST7, STAC3, STX2, SULF2, SV2B, TBK1, THBS1, TPCN2, TRIM54, TRIM56, TRPM5, TSC2, TTI2, TUBGCP2, UBE2R2, UBR4, UMODL1, VPS39, WWP2, ZNF524, ZNF629
